Paper: PMC4416191 (part 10 of 15)
Gene lists read by software from the paper's tables and supplementary files (Rummagene). Names were converted to human gene symbols, whatever the organism studied; row order is not kept.

Column: 1471-2164-16-S4-S1-S5.xlsx-core_pairs_LUSC-ceRNA1
Genes (2268): AARS1, AASDHPPT, ABAT, ABCA1, ABCA3, ABCA8, ABCD3, ABCE1, ABCF1, ABCG2, ABHD10, ABHD11, ABHD3, ABHD4, ABI1, ABITRAM, ABL1, ABLIM1, ACAA1, ACAA2, ACACA, ACAD8, ACADM, ACAT1, ACAT2, ACBD3, ACKR3, ACLY, ACO1, ACP1, ACP2, ACSBG1, ACSL1, ACSL3, ACTMAP, ACTN1, ACTN4, ACTR1A, ACTR1B, ACTR2, ACTR6, ACVR1, ACYP2, ADA2, ADAM9, ADD1, ADD3, ADGRA3, ADGRB3, ADGRG1, ADGRL3, ADGRL4, ADH5, ADI1, ADIPOR2, ADM, ADNP, ADNP2, ADPGK, ADSS2, AEBP1, AFTPH, AGK, AGL, AGO1, AGPAT1, AGPAT5, AHCY, AHCYL1, AHR, AK1, AK2, AKAP11, AKAP12, AKT1, AKTIP, ALCAM, ALDH3A2, ALDH7A1, ALG6, ALG9, ALKBH1, AMD1, AMFR, AMOTL2, AMPD2, ANK2, ANKMY2, ANKRA2, ANKRD10, ANKRD11, ANKRD17, ANKRD27, ANKRD46, ANKRD49, ANKRD6, ANOS1, ANP32E, ANXA4, ANXA6, ANXA7, AOPEP, AP1G1, AP1S2, AP2A2, AP2B1, AP2M1, AP3D1, AP3M2, AP3S2, APBA2, APH1A, APLP2, APMAP, APOLD1, APP, APPBP2, APPL1, APPL2, APTX, AQP1, AQP4, ARCN1, AREL1, ARF1, ARF3, ARF6, ARFGAP3, ARFIP2, ARHGAP12, ARHGAP17, ARHGAP29, ARHGAP5, ARHGDIB, ARHGEF18, ARHGEF2, ARHGEF3, ARHGEF6, ARHGEF7, ARID1A, ARID5B, ARL1, ARL4A, ARL4C, ARL5A, ARMC1, ARMCX3, ARNT2, ARPC1A, ARPC1B, ARPC4, ARPC5L, ASAH1, ASCC3, ASH2L, ASRGL1, ASTN1, ASXL2, ATF1, ATF3, ATF7IP, ATG12, ATG5, ATP10D, ATP1A2, ATP1B2, ATP2A2, ATP2B1, ATP2B4, ATP2C1, ATP6V0E1, ATP6V0E2, ATP6V1A, ATP6V1B2, ATP6V1D, ATP6V1E1, ATP6V1G2, ATP9A, ATRX, ATXN1, ATXN10, ATXN2, AUH, AUTS2, AZIN1, B3GAT1, B4GALT5, BABAM2, BACE1, BAG1, BAG5, BAMBI, BASP1, BAZ1B, BAZ2B, BBS1, BBS10, BBS4, BCAS2, BCHE, BCL10, BCL2L13, BCL6, BCL7B, BCLAF1, BDH2, BECN1, BET1, BEX4, BFAR, BID, BIN1, BLCAP, BLMH, BMAL1, BMERB1, BMI1, BMPR1A, BNIP3, BPGM, BPTF, BRD2, BRD3, BRD4, BSCL2, BSDC1, BTAF1, BTBD1, BTBD3, BTG3, BUB3, BUD23, BZW1, C11orf58, C11orf68, C1D, C1S, C1orf174, C1orf216, C2CD5, C2orf42, C3AR1, C5orf15, C5orf22, C6orf120, C6orf62, C8orf33, C9orf78, CA12, CA2, CAAP1, CAB39, CACYBP, CADM1, CALCOCO2, CALD1, CALM1, CALM3, CALR, CALU, CAMLG, CAMSAP2, CAND1, CANT1, CANX, CAP2, CAPRIN1, CAPRIN2, CAPZA1, CAPZA2, CAPZB, CARHSP1, CASC3, CASD1, CASK, CASP3, CAST, CAT, CAV1, CAVIN1, CBFB, CBR4, CBS, CBX1, CBX3, CBX5, CBX6, CBY1, CCDC28A, CCDC47, CCDC59, CCDC86, CCDC92, CCL2, CCN1, CCN2, CCNB1, CCNC, CCND2, CCND3, CCNG1, CCNL1, CCT6A, CD151, CD163, CD164, CD2BP2, CD302, CD44, CD46, CD47, CD53, CD58, CD59, CD83, CD93, CDC23, CDC25B, CDC42, CDC42BPA, CDC50A, CDH11, CDH2, CDIPT, CDK2AP2, CDKN1A, CDKN1B, CDKN2AIP, CDS2, CDV3, CDYL, CEBPG, CELSR2, CENPF, CENPU, CEP170, CEP350, CEP57, CEP68, CEPT1, CERK, CERT1, CES2, CHCHD3, CHCHD7, CHD1, CHD9, CHFR, CHL1, CHMP1B, CHMP2B, CHMP7, CHN1, CHORDC1, CHST10, CHST12, CHST2, CHSY1, CIAO1, CIAPIN1, CIRBP, CISD1, CKAP2, CKAP4, CKLF, CKS1B, CLASP1, CLASP2, CLCN3, CLDND1, CLEC2B, CLIC4, CLINT1, CLIP2, CLIP3, CLK2, CLK4, CLN5, CLP1, CLSTN1, CMTM6, CNDP2, CNIH1, CNOT2, CNOT7, CNOT8, CNP, CNTNAP1, COASY, COBL, COG2, COG5, COIL, COL1A2, COL3A1, COL4A1, COL4A2, COL4A5, COL5A2, COL6A3, COLEC12, COLGALT2, COMMD10, COMMD3, COMMD8, COMMD9, COMT, COPA, COPS2, COPS4, COPS6, COPS7A, COPS8, COPZ1, COQ10B, COQ2, COQ9, CORO1C, CORO2B, COTL1, COX11, COX7A2L, CP, CPD, CPNE1, CPNE3, CPSF4, CPSF6, CRBN, CREB3L2, CREBL2, CREG1, CRIM1, CRK, CRLF3, CRMP1, CRNKL1, CROT, CRTC3, CRY1, CRYZ, CRYZL1, CS, CSDE1, CSE1L, CSF1R, CSK, CSNK1A1, CSNK1D, CSNK1E, CSNK1G2, CSNK2A1, CSNK2A2, CSRP1, CSTF3, CSTPP1, CTBP2, CTCF, CTDSP1, CTDSP2, CTNNA1, CTNNA2, CTNNBIP1, CTNND1, CTNND2, CTR9, CTSA, CTSF, CTSK, CTSO, CTSS, CUL1, CUL2, CUL3, CUL4A, CUL5, CX3CR1, CXADR, CXCL10, CXCL14, CXCR4, CYB5A, CYB5B, CYB5R1, CYB5R4, CYBC1, CYBRD1, CYFIP1, CYFIP2, CYP51A1, CYREN, CYRIB, CZIB, DAAM1, DAAM2, DAB2, DAG1, DAP, DAP3, DARS1, DAZAP1, DAZAP2, DBF4, DBN1, DBNDD2, DCK, DCLK1, DCN, DCP1A, DCP2, DCPH1, DCTD, DCTN4, DCTN6, DCUN1D1, DDB1, DDHD2, DDIT4, DDOST, DDX17, DDX18, DDX19A, DDX21, DDX23, DDX3X, DDX42, DDX46, DDX47, DEGS1, DEK, DELE1, DENND4B, DENR, DEPP1, DERA, DERL1, DERL2, DEXI, DFFA, DHCR24, DHFR, DHX15, DHX40, DIABLO, DIMT1, DKC1, DKK3, DLAT, DLD, DLG5, DLST, DMTF1, DMXL1, DMXL2, DNAAF5, DNAJA2, DNAJA3, DNAJB1, DNAJB14, DNAJB6, DNAJB9, DNAJC15, DNM1L, DNPEP, DOCK4, DOK5, DPF2, DPM2, DPP3, DPP6, DPP8, DPY19L1, DPY19L4, DPYD, DPYSL3, DR1, DSE, DTNA, DTX4, DUSP1, DUSP14, DUSP22, DUSP6, DUT, DVL3, DYNC1LI1, DYNLT3, E2F3, E2F6, EBAG9, ECHDC1, ECHDC2, ECM2, EDNRB, EEIG1, EFCAB14, EFEMP1, EFHC1, EFHD1, EFHD2, EFNA1, EFNB2, EFS, EGFR, EGR1, EHBP1, EHD4, EI24, EID1, EIF1AX, EIF2AK1, EIF2AK3, EIF2S1, EIF2S2, EIF3A, EIF3B, EIF3J, EIF4B, EIF4E, EIF4EBP2, EIF4H, EIF5, EIF5B, EIPR1, ELAVL1, ELF1, ELMO1, ELMO2, ELOA, ELOC, ELOVL1, EMC1, EMC8, EMP1, ENAH, ENC1, ENDOD1, ENO2, ENPP2, ENTPD6, ENTR1, ENY2, EP300, EPAS1, EPB41L2, EPCIP, EPHA4, EPM2AIP1, EPS15, EPS8, ERBIN, ERCC8, ERGIC2, ERLIN2, ERP29, ESF1, ETF1, ETV5, EVI2A, EVI2B, EXOC1, EXT2, EXTL2, EZH2, F13A1, F2R, F3, F8, F8A1, FADD, FADS1, FADS2, FAM107A, FAM111A, FAM120A, FAM131A, FAM222B, FAM32A, FAM53C, FAM89B, FAM8A1, FARP1, FBXL12, FBXL5, FBXL7, FBXO21, FBXO28, FBXO3, FBXO34, FBXO9, FBXW11, FBXW2, FCGR2A, FCGRT, FCHSD2, FDFT1, FDX1, FEM1C, FEN1, FEZ2, FHL1, FILIP1L, FIP1L1, FJX1, FKBP1A, FLNC, FLOT1, FMR1, FN1, FN3KRP, FNBP1, FNBP1L, FNBP4, FNDC3A, FNDC3B, FNDC4, FOS, FOXG1, FOXO1, FRYL, FSCN1, FSTL1, FTO, FUBP3, FUCA1, FUS, FUT8, FXR1, FZD3, FZD7, G3BP1, G3BP2, GAB2, GABBR1, GADD45A, GAL3ST4, GALNS, GALNT1, GALNT7, GANAB, GAP43, GAPVD1, GARRE1, GATAD1, GATAD2A, GATD3, GATM, GBE1, GBP1, GBP2, GCA, GCC2, GCLC, GCLM, GCSH, GDI1, GDI2, GEM, GET1, GFAP, GFPT2, GGA1, GGNBP2, GGPS1, GHITM, GID8, GIMAP4, GINS1, GIPC1, GLB1, GLG1, GLIPR1, GLRX, GLRX5, GLUD1, GMFB, GMNN, GNA12, GNAI2, GNAI3, GNB1, GNG12, GNG4, GNPDA1, GNS, GOLGA4, GOLGA5, GOLGA8A, GOLGB1, GOLM1, GOLPH3, GOLPH3L, GOLT1B, GORASP1, GORASP2, GOSR1, GOT1, GOT2, GPATCH8, GPBP1L1, GPD1L, GPI, GPKOW, GPNMB, GPR137B, GPR19, GPRASP1, GPRC5B, GPSM2, GPX3, GPX7, GRAMD2B, GRB10, GRB2, GRIA2, GRPEL1, GRSF1, GSDME, GSK3B, GSPT1, GSPT2, GSTA4, GSTM3, GTF2A2, GTF2B, GTF2E1, GTF2E2, GTF2H1, GTF2H5, GTF2I, GTF3C1, GTF3C2, GYG1, GYS1, H1-0, H2AZ2, H2BC21, HABP4, HACD2, HACD3, HADH, HADHA, HARS1, HARS2, HCCS, HDAC1, HDAC2, HDAC3, HDAC9, HDDC2, HDGF, HDGFL3, HDHD5, HDLBP, HEATR1, HEBP1, HECA, HECTD3, HEG1, HELZ, HERC2, HERPUD1, HGSNAT, HK1, HLA-DPB1, HLA-DQB1, HLTF, HMBOX1, HMGB2, HMGB3, HMGCL, HMGCR, HMGN4, HMOX1, HNRNPA0, HNRNPC, HNRNPDL, HOMER1, HPRT1, HPS5, HRH1, HS1BP3, HS2ST1, HSD17B11, HSDL2, HSPA2, HSPA9, HSPB8, HSPBAP1, HSPH1, HTATSF1, HYOU1, IBTK, ICE1, ICE2, ICMT, ID2, ID4, IDH1, IDH3A, IER2, IER5, IFI44L, IFIT5, IFNGR2, IFRD1, IFT57, IFT81, IFT88, IGF2BP2, IGF2R, IGFBP3, IGFBP4, IGFBP5, IGSF3, IL10RB, IL13RA1, ILF3, IMPA1, ING3, INHBB, INPP5A, INPP5F, INSIG1, INSIG2, INSM1, IPO9, IQGAP1, IRAK1, IRF9, IRS2, ISCA1, ISOC1, ITFG1, ITGA5, ITGA6, ITGB1BP1, ITM2A, ITM2C, ITPKB, ITPRID2, IVNS1ABP, JADE1, JAG1, JAK1, JAM3, JMJD1C, JOSD1, JPT1, JTB, JUN, JUNB, KANSL2, KBTBD11, KBTBD2, KCMF1, KCNJ16, KCNJ2, KCTD12, KCTD3, KCTD5, KDELR1, KDELR2, KEAP1, KHDC4, KHDRBS3, KHSRP, KIAA0232, KIDINS220, KIF13B, KIF1A, KIF1B, KIF2A, KIF3B, KIF5B, KIF5C, KIFBP, KLC1, KLF10, KLF2, KLF6, KLHDC3, KLHL2, KLHL21, KLHL23, KLHL9, KMT5B, KPNA1, KPNA2, KPNA3, KPNB1, KRAS, KRCC1, KRR1, KRT10, KYAT3, LAGE3, LAMC1, LAMP1, LAMP2, LANCL1, LANCL2, LAPTM5, LARP1, LARS1, LASP1, LBR, LDOC1, LEMD3, LEPROT, LEPROTL1, LETMD1, LHFPL2, LHFPL6, LIMA1, LIMCH1, LIMS1, LITAF, LMAN2L, LMO2, LMO3, LMO4, LPL, LPXN, LRIG1, LRP1, LRP4, LRPAP1, LRPPRC, LRRC17, LRRC40, LRRC41, LRRC59, LRRC8D, LRRFIP1, LRRN3, LRRTM2, LSAMP, LSG1, LSM1, LSM12, LSM14A, LSM5, LTBP1, LUC7L, LUC7L2, LYN, LYPLA1, LYRM1, LYRM2, LYRM4, LYZ, LZTFL1, M6PR, MACF1, MACIR, MACROH2A1, MAD2L1, MAEA, MAFB, MAFF, MAGEF1, MAGI2, MAML1, MAN1C1, MAN2A1, MAN2B2, MANSC1, MAP1LC3B, MAP2, MAP2K1, MAP3K15, MAP3K4, MAP4, MAP4K3, MAP4K4, MAP7D1, MAPK1, MAPK10, MAPK6, MAPRE1, MAPT, MARCHF2, MARCHF3, MARCHF6, MARCHF7, MARCKS, MARF1, MARK3, MARK4, MAT2A, MAT2B, MATN2, MBD1, MBD3, MBD4, MBNL1, MBP, MCAM, MCFD2, MCL1, MCM3, MCM6, MCTS1, MCUR1, ME2, MEA1, MED1, MED13, MED17, MED21, MED23, MED27, MED28, MED4, MEGF9, MEIS1, MEIS2, MEMO1, MEN1, MEPCE, METAP1, METAP2, MEX3C, MFHAS1, MFN2, MFSD1, MGAT1, MGLL, MGP, MGRN1, MID1, MID1IP1, MIEF1, MINPP1, MIS12, MKNK1, MKNK2, MKRN1, MKRN2, MLC1, MMD, MMP2, MMUT, MNT, MOAP1, MOB4, MOCS2, MORC3, MOSPD1, MOXD1, MPC1, MPC2, MPDU1, MPDZ, MPHOSPH6, MPP1, MRC2, MREG, MRFAP1L1, MRM2, MRPL11, MRPL15, MRPL17, MRPL19, MRPL22, MRPL24, MRPL28, MRPL34, MRPL35, MRPL42, MRPL49, MRPL57, MRPL9, MRPS10, MRPS11, MRPS14, MRPS16, MRPS18A, MRPS18B, MRPS2, MRPS27, MRPS35, MRPS7, MRTFB, MRTO4, MS4A4A, MS4A6A, MSMO1, MSN, MSRA, MSRB2, MSX1, MTCH2, MTCP1, MTDH, MTERF1, MTHFD2, MTMR1, MTMR2, MTMR4, MTMR6, MTMR9, MTREX, MTUS1, MX1, MXI1, MXRA5, MXRA8, MYC, MYCBP2, MYD88, MYDGF, MYH10, MYLK, MYO10, MYO1B, MYO6, NAP1L1, NAP1L3, NAP1L4, NAPA, NASP, NAT10, NAV2, NBN, NBR1, NCALD, NCAN, NCBP2, NCK2, NCOA1, NCOA6, NCOR1, NDE1, NDEL1, NDN, NDP, NDRG1, NDRG2, NDRG3, NDRG4, NDUFA10, NDUFA5, NDUFA9, NDUFC2, NECAP1, NECAP2, NEDD8, NEDD9, NEK4, NELL2, NETO2, NFASC, NFE2L1, NFIB, NFIL3, NGDN, NGLY1, NIBAN1, NID1, NINJ1, NIPSNAP1, NIPSNAP2, NISCH, NKAPD1, NKRF, NKTR, NKX2-2, NLGN1, NLGN4X, NME4, NOL8, NONO, NOTCH1, NOTCH2, NOVA1, NPC1, NPEPPS, NPLOC4, NPTN, NPTX2, NR2E1, NR2F2, NR3C1, NRAS, NRCAM, NREP, NRIP1, NRN1, NSF, NSFL1C, NSMAF, NSUN5, NT5C2, NT5E, NTRK2, NUAK1, NUCB1, NUDT11, NUDT3, NUDT4, NUP133, NUP153, NUP43, NUSAP1, NXN, NXT2, OAZ2, ODR4, OGA, OGDH, OGFOD1, OLFML3, OPA1, OPTN, ORMDL2, OS9, OSBP, OSBPL11, OSBPL1A, OSBPL8, OSBPL9, OSER1, OSTM1, OXCT1, OXR1, OXSR1, P4HA1, P4HB, PA2G4, PABPN1, PACSIN2, PADI2, PAF1, PAFAH1B1, PAICS, PAIP1, PAK2, PALLD, PANK2, PAPOLA, PAQR3, PAQR4, PARN, PARP1, PARVA, PAX6, PBK, PBRM1, PBX3, PCDH17, PCDH9, PCLAF, PCM1, PCMT1, PCNP, PCYOX1, PCYOX1L, PDCD10, PDCD6, PDCD6IP, PDE4B, PDE6D, PDE8A, PDE8B, PDGFA, PDGFC, PDGFRA, PDHA1, PDHB, PDHX, PDIA6, PDPN, PDXDC1, PDXK, PDZD2, PEF1, PEG10, PELI1, PELO, PEPD, PER1, PEX12, PEX19, PEX3, PFDN1, PFKFB3, PFKM, PFKP, PGD, PGK1, PGRMC1, PGRMC2, PHB1, PHC1, PHC2, PHF1, PHF11, PHF2, PHF20, PHF21A, PHIP, PHKB, PHLDA1, PID1, PIGK, PIK3R1, PIN4, PINK1, PIP5K1C, PIPOX, PITPNA, PITPNB, PITPNC1, PJA1, PJA2, PKD2, PKIA, PKN2, PLAT, PLEKHA5, PLEKHB1, PLEKHB2, PLEKHF2, PLLP, PLOD1, PLOD2, PLP1, PLPBP, PLPP1, PLPP3, PLPPR4, PLS3, PLSCR3, PLSCR4, PMPCB, PNMA1, PNMA2, PNN, PNO1, PNPO, PNRC1, PNRC2, PODXL, POGK, POGZ, POLA1, POLD3, POLDIP2, POLE3, POLI, POLR2E, POLR2F, POLR2K, POLR3B, POLR3K, POMGNT1, POP4, POSTN, POT1, POU3F2, PPA2, PPCS, PPIC, PPID, PPIF, PPM1D, PPM1G, PPME1, PPP1CB, PPP1R10, PPP1R11, PPP1R12A, PPP1R3C, PPP2CA, PPP2CB, PPP2R2A, PPP2R5C, PPP2R5E, PPP3CA, PPP3CB, PPP4R1, PPP6C, PRAF2, PRC1, PRDX3, PREB, PRELID3B, PREPL, PRKACB, PRKAG1, PRKAR1A, PRKAR2B, PRKD1, PRKDC, PRKRA, PRKRIP1, PRNP, PROM1, PROS1, PRPF4, PRPF40A, PRPS1, PRPS2, PRPSAP1, PRPSAP2, PRRC1, PRSS23, PRUNE2, PSAT1, PSD3, PSEN1, PSIP1, PSMA5, PSMD10, PSMD3, PSMD5, PSMD7, PSMD8, PSMD9, PSME3, PSMF1, PSRC1, PTBP1, PTCD3, PTDSS1, PTK2, PTP4A1, PTPA, PTPN11, PTPN13, PTPN4, PTPRE, PTPRF, PTPRK, PTPRM, PTX3, PUM1, PUM2, PUS7, PXDC1, PXDN, PXMP2, PYGB, PYROXD1, QDPR, QKI, R3HDM2, R3HDM4, RAB11A, RAB14, RAB1A, RAB1B, RAB20, RAB21, RAB22A, RAB2A, RAB3GAP1, RAB3GAP2, RAB40B, RAB4A, RAB5A, RAB5B, RAB5C, RAB7A, RAB8A, RABGAP1, RABGEF1, RACGAP1, RAD1, RAD21, RAD23B, RAF1, RAI14, RALA, RALB, RALBP1, RALGDS, RALY, RAMP1, RANBP2, RANBP6, RANBP9, RAP1A, RAP1GDS1, RAP2A, RAP2B, RAP2C, RASA1, RASSF2, RB1CC1, RBBP4, RBBP6, RBL2, RBM12, RBM15B, RBM22, RBM23, RBM25, RBM26, RBM3, RBM34, RBM5, RBM7, RBM8A, RBMS1, RBX1, RCAN1, RCAN2, RCBTB1, RCBTB2, RCHY1, RCN1, RCN2, RDH11, RDX, REEP1, REEP5, REPIN1, RER1, RETREG2, RETREG3, RETSAT, REV1, REV3L, RFC2, RFK, RFTN1, RFX5, RGL1, RGPD5, RGS1, RGS2, RGS5, RHEB, RHOBTB3, RHOC, RHOQ, RHOT1, RIC8A, RIDA, RIN2, RIOK3, RIOX2, RIT1, RLF, RLIG1, RMDN1, RMI1, RNASEH1, RND3, RNF10, RNF103, RNF11, RNF111, RNF13, RNF138, RNF139, RNF14, RNF24, RNF34, RNF38, RNF4, RNF40, RNF44, RNF7, RNH1, RNPS1, RO60, ROBO1, ROCK1, RPA1, RPA2, RPL28, RPN1, RPP30, RPS6KA2, RPS6KC1, RRAGD, RRM2, RRS1, RSAD1, RSBN1, RSL1D1, RSRC1, RSRC2, RSU1, RTCA, RTF2, RTN1, RUBCN, RUFY1, RUFY3, RUSC1, RWDD2B, RYBP, S100PBP, SACM1L, SACS, SAE1, SALL1, SALL2, SAP18, SAP30BP, SAR1A, SAR1B, SART1, SART3, SASH1, SATB1, SATB2, SCAMP1, SCARB2, SCCPDH, SCD, SCG5, SCIN, SCN3A, SCNM1, SCRN1, SDC2, SDC3, SDC4, SDF2, SDHAF3, SDHC, SDHD, SEC14L1, SEC16A, SEC22B, SEC23A, SEC23B, SEC24A, SEC24B, SEC24C, SEC61A1, SEC63, SEH1L, SELENOT, SEMA5A, SEPHS1, SEPHS2, SEPTIN10, SEPTIN11, SEPTIN8, SEPTIN9, SERBP1, SERINC3, SERP1, SERPINA1, SERPINE1, SERPINH1, SERTAD2, SESN1, SETD1B, SETD3, SETD5, SETX, SF1, SF3A1, SF3A3, SFPQ, SFXN1, SGCB, SGSM2, SGTA, SH2B3, SH3BGR, SH3BGRL, SH3BP4, SH3BP5, SH3GL1, SH3GLB1, SH3YL1, SHC1, SHMT2, SHOC2, SHQ1, SHROOM2, SHTN1, SIAH1, SIDT2, SINHCAF, SLA, SLBP, SLC11A2, SLC12A7, SLC16A1, SLC1A2, SLC1A4, SLC20A1, SLC24A3, SLC25A12, SLC25A13, SLC25A32, SLC25A36, SLC25A38, SLC25A4, SLC25A44, SLC25A46, SLC26A2, SLC2A1, SLC2A10, SLC30A9, SLC31A1, SLC31A2, SLC35A5, SLC35D2, SLC35E3, SLC38A1, SLC39A1, SLC39A14, SLC39A6, SLC41A3, SLC4A4, SLC6A1, SLC7A5, SLC9A6, SLTM, SMAD1, SMAD2, SMAD4, SMARCA4, SMARCA5, SMARCC2, SMARCE1, SMC5, SMC6, SMIM7, SMNDC1, SMPD4, SMS, SMURF2, SMYD2, SNAP25, SNAP29, SNN, SNRK, SNRPB2, SNRPD1, SNRPD3, SNRPE, SNU13, SNW1, SNX10, SNX11, SNX19, SNX2, SNX27, SNX4, SNX5, SNX6, SOBP, SOCS2, SOD2, SORD, SORL1, SOX11, SOX2, SOX4, SOX9, SP3, SPAG9, SPART, SPECC1L, SPEN, SPG21, SPG7, SPIN1, SPOCK1, SPOP, SPRY1, SPRY2, SPRY4, SPTLC1, SPTSSA, SQSTM1, SRP19, SRP72, SRPK2, SRPRA, SRPRB, SRPX, SRR, SS18L1, SS18L2, SSBP2, SSPN, SSR1, SSR3, SSRP1, ST13, STAG1, STAG2, STAM, STAMBP, STAT1, STAT3, STAU1, STEAP3, STK17A, STK24, STK25, STK38L, STK39, STMN1, STOM, STON1, STX12, STX18, STXBP1, SUCLG2, SUCO, SUMO1, SUMO3, SUMO4, SUPT16H, SUPT4H1, SUPT7L, SUSD6, SUZ12, SV2A, SWAP70, SYNCRIP, SYNE2, SYNGR2, SYNJ2BP, SYPL1, SYT11, TAF11, TAF2, TAF7, TAGLN2, TANK, TAOK3, TAPBP, TARDBP, TASOR, TASOR2, TATDN2, TAX1BP1, TBC1D15, TBC1D9B, TBK1, TBL2, TCAF1, TCERG1, TCF4, TCFL5, TCIM, TCTA, TCTN3, TDG, TENM4, TENT5A, TERF1, TERF2, TEX2, TEX261, TFB2M, TFE3, TFG, TFRC, TGFB1I1, TGFBI, TGIF1, TGOLN2, THAP11, THAP12, THBS2, THOC2, THTPA, THUMPD1, THY1, TIA1, TIGAR, TIMCC, TIMM13, TIMM17A, TIMM23, TIMP2, TIMP3, TIPARP, TIPRL, TJP1, TJP2, TLCD3A, TM4SF1, TM9SF3, TMBIM1, TMBIM4, TMCO1, TMED2, TMED3, TMED5, TMED7, TMED9, TMEM100, TMEM106B, TMEM109, TMEM123, TMEM127, TMEM131, TMEM135, TMEM14A, TMEM165, TMEM168, TMEM176A, TMEM184B, TMEM230, TMEM248, TMEM255A, TMEM33, TMEM41B, TMEM43, TMEM47, TMEM50A, TMEM50B, TMEM70, TMEM87A, TMEM97, TMEM9B, TMOD1, TMT1A, TNFAIP6, TNFRSF21, TNIK, TNIP1, TNIP2, TNKS2, TNPO1, TNPO3, TNS3, TOB1, TOB2, TOMM20, TOMM70, TOP1, TOP2A, TOPBP1, TOPORS, TOR1A, TOR1AIP1, TOR1B, TP53BP2, TPCN1, TPD52, TPD52L2, TPGS2, TPM4, TPP1, TPP2, TPR, TPST1, TPST2, TRAK2, TRAM1, TRIAP1, TRIB1, TRIB2, TRIM13, TRIM2, TRIM22, TRIM27, TRIM33, TRIM37, TRIM44, TRIM8, TRIM9, TRIOBP, TRPS1, TSC1, TSC22D3, TSEN34, TSFM, TSLIG3A, TSN, TSNAX, TSPAN12, TSPAN14, TSPAN31, TSPAN6, TSPYL1, TSPYL4, TSR2, TTC13, TTC19, TTC3, TTC4, TUBB6, TUFM, TULP3, TUT7, TWF1, TXLNA, TXN2, TXNDC15, TXNDC5, TXNIP, TXNL4A, TXNRD1, UBAP1, UBAP2, UBE2A, UBE2B, UBE2D2, UBE2D3, UBE2G1, UBE2H, UBE2L3, UBE2N, UBE2Q1, UBE2V2, UBE2W, UBE2Z, UBE3A, UBE3C, UBE4A, UBL3, UBN1, UBP1, UBR5, UFL1, UFM1, UGDH, UNC119B, UNC13B, UNG, UPF3A, UQCC1, UQCRB, URI1, USF2, USO1, USP10, USP13, USP14, USP16, USP22, USP25, USP3, USP33, USP34, USP4, USP47, USP7, USP8, USP9X, UTP11, UTP14C, UXS1, VAMP3, VAPA, VAPB, VAT1, VCAM1, VCAN, VCP, VDAC1, VEGFA, VEZF1, VGLL4, VPS13C, VPS26A, VPS37B, VPS37C, VPS45, VPS4A, VPS4B, WAC, WASF1, WASF3, WASHC4, WASHC5, WBP1L, WBP2, WDR1, WDR19, WDR26, WDR3, WDR41, WDR45B, WDR47, WDR7, WDR73, WDR82, WEE1, WFS1, WIPF2, WIPI1, WIPI2, WNK1, WNT5A, WSB1, WSB2, WSCD1, WTAP, WWC3, XPC, XPO1, XRCC5, YARS1, YBX3, YEATS2, YES1, YIPF5, YIPF6, YKT6, YLPM1, YME1L1, YPEL5, YRDC, YTHDC1, YTHDF1, YTHDF2, YTHDF3, YWHAE, YWHAH, YY1, ZBTB11, ZBTB20, ZBTB35, ZBTB38, ZBTB5, ZC3H11A, ZC3H14, ZC3H7A, ZC3HAV1, ZCCHC10, ZCCHC8, ZDHHC7, ZEB1, ZFAND3, ZFAND5, ZFP36L1, ZFR, ZFYVE16, ZFYVE21, ZHX2, ZIC1, ZKSCAN1, ZMAT3, ZMIZ1, ZMPSTE24, ZMYM3, ZMYM4, ZMYND11, ZMYND8, ZNF106, ZNF12, ZNF140, ZNF146, ZNF148, ZNF189, ZNF195, ZNF22, ZNF274, ZNF292, ZNF302, ZNF331, ZNF395, ZNF43, ZNF532, ZNF544, ZNF562, ZNF587, ZNF611
